Paper: PMC10318125
Source: Rummagene, which extracts columns of genes from supplementary tables. Genes are given as human symbols even where the study used another organism, and not in the table's order.

Column: CTM2-13-e1319-s005.xlsx-Sheet1-Unnamed_1
Caption: Supporting Information  Click here for additional data file
Genes (15): AKT2, AKT3, ATP6V1A, FZD4, GRB2, IGF1, LRP6, PIK3R1, PRKCA, RNF152, RPS6KA3, RRAGA, TSC1, WNT4, WNT5A

Column: CTM2-13-e1319-s005.xlsx-Sheet1-Unnamed_2
Caption: Supporting Information  Click here for additional data file
Genes (18): AKT3, ATP6V1B2, ATP6V1C1, ATP6V1E1, ATP6V1G2, DDIT4, FNIP2, IGF1, IGF1R, IKBKB, KRAS, LAMTOR1, NRAS, PTEN, RPS6KB1, RRAGC, RRAGD, WNT3A

Column: CTM2-13-e1319-s005.xlsx-Sheet1-Unnamed_3
Caption: Supporting Information  Click here for additional data file
Genes (19): ATP6V1A, ATP6V1C2, CAB39, DDIT4, DVL3, GRB10, IRS1, LAMTOR3, LRP6, NRAS, PDPK1, PIK3CB, RHOA, RPS6KA3, RPTOR, SGK1, SKP2, SOS1, WNT9B

Column: CTM2-13-e1319-s005.xlsx-Sheet1-Unnamed_4
Caption: Supporting Information  Click here for additional data file
Genes (16): CAB39, CAB39L, DVL2, DVL3, FZD4, KRAS, LAMTOR4, MAPK1, PIK3R1, PRKAA2, PTEN, RRAGC, SEH1L, STRADA, TNFRSF1A, TSC1

Column: CTM2-13-e1319-s005.xlsx-Sheet1-Unnamed_5
Caption: Supporting Information  Click here for additional data file
Genes (17): DEPTOR, EIF4E2, FZD4, FZD5, LAMTOR5, LPIN1, NRAS, PDPK1, PIK3R3, PRKAA2, PTEN, SESN2, SKP2, STRADB, ULK2, WNT1, WNT16

Column: CTM2-13-e1319-s005.xlsx-Sheet1-Unnamed_6
Caption: Supporting Information  Click here for additional data file
Genes (12): FNIP2, FZD9, GSK3B, LPIN2, LRP6, PIK3R3, PRKCB, PTEN, SOS1, SOS2, ULK2, WNT5A
